Gene lists read by software from the paper's tables and supplementary files (Rummagene). Names were converted to human gene symbols, whatever the organism studied; row order is not kept.

Genes (5): ENOPH1, AFF1, SPP1, SPARCL1, DSPP
Column: CG-19-173.nxml--Unnamed_0
Caption: **1**  Priotirization of candidate genes according to fenotipic featuresSPARCL1AFF1ENOPH1DSPPSPP1

Paper: PMC5850505
